Paper: PMC8238203
Gene lists read by software from the paper's tables and supplementary files (Rummagene). Names were converted to human gene symbols, whatever the organism studied; row order is not kept.

Column: fgene-12-647436.nxml--Unnamed_2
Caption: in our population very close to APOEε4 (0.147, E4-like) and APOEε2 (0.076, E2-like); see **Table 1**  netSNP identified tSNPs with greatest absolute average CVt when APOE locus variants were not excluded from the training setGeneADMAPOE ε4*KLHL7STXBP1ARHGAP40TYRO3SHPRHRHOUWDR34ZNF615LRRIQ1ATP10ABTBD11NIPSNAP3BRERERP1L1EVC2PCDHB6IER3ATP8B4NLRC3CELSR1MAP4K1GBP2GPD1
Genes (24): ACP2, ATP8B4, CACHD1, CEP72, ELL, FOXF2, GRID2IP, HERC1, LARS1, METTL22, MUC6, NBPF1, NOTCH1, NUP107, PLA2G12A, PLSCR2, PSG8, RIOK1, RNF40, TMEM250, TSTD2, ZDHHC5, ZFP69, ZNF766

Column: fgene-12-647436.nxml--Unnamed_8
Genes (24): ABTB3, ADM, ARHGAP40, ATP10A, ATP8B4, CELSR1, DYNC2I2, EVC2, GBP2, GPD1, IER3, KLHL7, LRRIQ1, MAP4K1, NIPSNAP3B, NLRC3, PCDHB6, RERE, RHOU, RP1L1, SHPRH, STXBP1, TYRO3, ZNF615
